Paper: PMC4821384
Gene lists read by software from the paper's tables and supplementary files (Rummagene). Names were converted to human gene symbols, whatever the organism studied; row order is not kept.

Column: tacg-9-039.nxml--Gene
Caption: significant SNPs identified in Table 2, we further analyzed whether genotypes differed between groups. **Table 3**  Analysis of genotype, ORs, and significance of SNPs in genes for TRP ion channels and AChRs in ME/CFS patients and unfatigued controls in rank order of significanceTRPM8CHRNA2TRPC4TRPM3CHRNB4CHRNA3TRPC2CHRNE
Genes (7): CHRNA2, CHRNA3, CHRNB4, CHRNE, TRPC4, TRPM3, TRPM8
